Gene lists read by software from the paper's tables and supplementary files (Rummagene). Names were converted to human gene symbols, whatever the organism studied; row order is not kept.

Genes (2310): RNF182 OSBPL10 PELI2 MUC22 ADAMTS13 IGF1 ZNF148 RASGRP3 TLR5 CLDN4 STIL CMIP SH2D7 LRRC20 ZNF556 ADAMTS15 PITPNM2 SEMA6A ZNF691 C1orf105 CNBD1 SEMA4B OAS1 BRINP1 TENM3 RGS17 HOXC13 PPP1R3C SLC16A3 RASA3 EFCAB6 KCNJ12 MT1A TOB1 TTC7B VCAN CTAGE1 PNMA8A SMG1 DPF3 FSTL1 RHOB KCNH6 PDE5A KBTBD11 FREM2 TBC1D30 MXRA8 CAPN2 TRPM8 CHRNE IHO1 ISL1 SULF2 SLC2A13 ERC1 SPECC1 TTPAL KCMF1 KCNG1 LYST PROC ZNF32 LGR6 DSC1 ADAMTS10 UBTF FGF14 MYT1L INSYN1 GOLPH3 SSTR4 KIFC3 CDC42BPG PLEKHA7 HNF4G NFASC TFAP4 PCDHB16 XKR4 TGFBI PHACTR3 NTSR2 PNRC1 LOXHD1 TNFAIP6 CTBP2 RGS4 CLEC19A MYLK GULP1 EPB41L1 COL28A1 BET1 C2CD4B GALNT10 PRKG2 TUSC3 TFAP2C TPPP3 CRTC1 ANKRD44 SCGB3A1 XPA PRRC2C SH3RF2 MAN2A1 SYNE1 SLC24A5 FGFBP1 NEB FAM107B LBR SYNDIG1 PAM RPS6KA2 SIX3 METTL27 DDR1 SHROOM2 FLRT1 OR8B8 GNAQ UVSSA C15orf62 NRG1 PXDC1 C3orf52 MBOAT2 CDH9 LRRFIP2 GRIN2A LURAP1L AHCY RALBP1 AXIN2 ADGRE1 PCDHB1 TMPRSS7 OTOS SARDH BFSP1 EPS8L3 DIP2B PRCD YBX3 CACNB2 PTPN13 BCL11B MB CCDC149 KRT80 ERVV-2 ZNF133 SMOC1 HNRNPCL2 TINAGL1 GCNT3 MATCAP2 PABPC5 PLEKHG4B CIMIP6 SPATA16 RBSN SLC2A10 ARSI KAZN KCNF1 SMURF2 SSTR2 ANKRD31 EYA2 HYDIN TADA1 EML6 PNLIPRP2 PER2 CTSC PSME3IP1 CBLN2 KIF13B TMEM139 SLC15A1 MTNR1A SLC25A36 ENAH DENND3 EGR3 AMOTL1 SLC43A3 WASF3 DTD1 PKDCC RPTOR PPP1R14C CFAP144 PAK4 CLIC5 RAD21L1 CBX7 MCU ITPRIPL2 TMEM68 SNN ZNF532 CDC42EP1 CUX1 FBXO25 TNXB UBE2U TNFSF12-TNFSF13 TCAF2 PPP1CB GALNT15 NRCAM HDLBP ATXN10 LMTK2 NKX6-2 RMND5A DARS1 DAB2 FGF2 USP17L10 OR5AN1 F3 NHS SLC6A15 YTHDC1 SRSF3 PUM3 FAT2 TDRD9 NCOA7 GHRH TNFAIP2 EDDM3A GATA5 ST6GAL2 YAE1 GCNT4 PROK2 EEA1 ARSG PIEZO2 RBBP5 HROB ELOVL5 RHOBTB2 ADGRA3 PPP2R2A DUSP10 ZBTB16 APOBEC1 ACTN2 SEPTIN9 RDH13 KCNJ8 GAB1 ST3GAL4 BZW1 GABBR2 IGFL1 COL23A1 RUBCN HLA-F ADAM12 PCDHB2 TBL1XR1 TPO FLT1 SGMS2 SSTR5 PCDHAC2 IGFBP7 ALKAL2 HEXD C1orf87 ZHX2 ABI3BP NTNG1 ENKUR PRKAG2 SORBS2 PSD3 EPN2 FBXO28 COBL IL21R CIAO3 MPDZ CEP112 PRKAR2B SLC39A10 DLC1 GSDME SMAD3 MSX2 ELFN1 PSG6 SSH2 ZNF385D IGSF1 RUNX1 KLHL18 POU2F1 SFRP5 CLDN16 DDX53 NRBF2 HDAC11 ACSBG1 ADRA1B GPR85 MAP1B FAF1 METRNL ATG16L1 RAI14 UBE3A BCAR1 RPTN EDN2 PCNX2 MRPS10 ANKFN1 GDAP1L1 TAF1B PPP4R1 IRF2BP2 IRX3 PDCD1 CLMP SPTLC3 NXN GUCA2A SCEL TNFRSF19 LRRC58 APOD PEX14 KANSL1 SAMD13 HSBP1 HFE IER3 PALLD FOXN2 MSANTD1 FIS1 ADCY3 KCNJ11 FAT3 SIL1 LACTB NRXN3 HOMER1 DNAJB6 PHF21B ANKRD1 NKX2-4 CDCA4 SCARA5 GHITM LRRC31 PPARD DEUP1 KANK1 ADGRB3 SLC6A6 SLC22A2 TNP1 ARPC2 TUBB3 C14orf180 PAPLN INO80C DPEP1 DNAH3 HLA-DQA1 RAC1 QPRT SLC10A2 FAM3C NKIRAS1 GGTLC1 TGFA HMGCLL1 MRTFB KIDINS220 H4C8 CPEB1 ETV6 IRX2 PRMT2IP CHRM5 KIRREL1 ADGRB2 CLXN GARNL3 PIP4K2A FAM3D STAM2 FAAP100 LOXL4 UBE2H GLI2 SGK1 ZMAT4 RPH3A FSTL5 PKNOX1 PLXNA1 ASB2 GLS ITIH2 PDLIM3 TFPI2 LHX1 CAMSAP1 RGL4 THUMPD3 PRUNE2 ZP3 TIMP2 IL40 DCTD RRP7A CD70 PGBD5 NEU1 AKR1E2 LCN2 AK5 SOCS3 BIN1 KIAA2012 GPR83 RYK FABP12 DOCK1 CHI3L2 ASB17 PDE10A TFG ADAMTSL1 PTCH1 HAS3 MLXIP SSBP2 ACSL3 KIAA1217 FRMD4A ITIH4 HES1 PRR5 SPEG NXT1 CRYM GPR37L1 DCAF7 KIF13A FOXP2 MYOM3 ARL4C GAS2L2 ATP6V1G1 PLEKHG3 ARHGEF2 SCAND3 EHF NOTUM VSNL1 KCNE4 SIX2 USP22 EYA1 RILPL1 COL18A1 CACNA1I ITPRID2 AGAP1 EPX CD22 PRND PDHX SMU1 BTBD16 PACSIN2 PALS1 HK2 FAM204A PRKCA SMCO2 FAM13A SAP18 ETNPPL HORMAD2 ROBO2 CDK7 GFRA2 ALX4 TEK TBX21 IAH1 PALM TSEN2 SMNDC1 RASA2 HS3ST5 TEX48 PGM2 KCTD1 GRB10 RARB NTRK3 KIF5C ST8SIA6 ATP9B CPLANE1 FBLIM1 PLAU TMEM252 RASAL1 CEP20 MMP28 NUP85 ALDH3A1 TMEM72 PAX6 SLC30A2 GABRP BDNF TP53BP2 SNX9 NMUR1 GRAP TTC39C MAL2 DTL ABCC9 ZNF706 NMNAT2 ASB18 DYNC2LI1 SPTBN1 SFT2D3 STX2 LRP4 TGM5 SH2B3 ROR1 TTC7A VSIR C16orf82 THBS2 OLFM2 EPB41L4A SLMAP ANKRD30BL BIRC7 ADORA2B UMOD VXN SSTR1 INTS1 GPR173 GRHL1 HECTD2 GOLGB1 SEMA3E CARD10 GPNMB USP53 LFNG WNT5A METTL16 SPDYE1 ALG1L2 SHISA2 MARCKS HSPG2 RASEF NEDD9 AEBP1 WASF2 COL1A2 ERI2 GTF2IRD1 MAP3K4 EED B3GALNT1 SRSF4 SNAP25 DZANK1 LAMA3 MTSS2 THSD7B TRIM8 DGKD ERC2 UQCC1 CCDC181 GALNT1 USP43 APBB1IP NIN DYRK2 KLHL1 CREBBP KCTD16 C18orf63 CREB1 GNB5 MEST SPON2 CLSTN3 MBP FBXO21 SLC2A1 CLDN23 LINGO2 TECPR1 GML TAL1 BMAL1 SLC44A5 AOPEP MED4 COL6A3 POMGNT2 NANOS1 SH3BGRL2 SLC32A1 ABCB9 CSMD1 UCN3 KBTBD6 WFDC12 ROBO1 TENM2 MECOM ATF7IP2 ECHDC3 CLEC10A EIF2AK1 PLXDC1 FAM178B ADAMTS8 EPS8L1 KHDRBS3 STAT1 SFTPD MRPL58 PFKFB2 RNASE11 VNN2 PCDHAC1 MYRF COLGALT2 NREP OR51B5 MSLN ITGB4 CXCL5 HMGCR MBNL2 SEMA3F ADCY8 PTPRF PRDM10 IGFBP3 ZBTB46 WIPF3 CDON ELN SLC39A8 KLF10 NR2F2 TBX2 CA6 BCL10 TGFBR2 SELPLG NBL1 HDAC9 SPHK1 HECW2 PKIB ST18 SELENOK KLHL38 DHFR RNF19A TMEM200A ARHGAP27 CHST3 OIT3 LDHAL6B AQP5 MMP7 ARMC3 BAMBI TMEM120A HOXA13 ABCC1 ALOX5 ULBP3 PRR18 BMP2 PPARGC1B C8B SV2A KITLG LIPC SYT12 SUSD4 PKP1 CFAP61 NSUN4 GOLGA7B RBP4 MTARC2 MED27 PYGB KCNJ16 TIMP3 RREB1 KPNA7 S100A7 HPS1 COL16A1 BCHE SORCS3 STRBP CPM PCMTD1 SACS THRAP3 LRRC75A NDUFAB1 SPATS1 EIF3M LRRC32 TMEM178B ARRDC4 COL9A3 SUPT7L TRIM71 FAM124B COL8A1 CCN6 CLIC4 TMEM64 LCLAT1 PBOV1 PCDH15 ASS1 ZFP1 RSPH6A CDHR1 GGNBP2 MANF GPR153 TMIGD1 ERGIC1 PDGFRB C10orf90 CACNG5 CCDC141 SLC44A3 KIF2A GSG1L SERPINF1 FRMD4B CDKL5 GCC2 ARL14EPL AMPD2 NR2C1 PLA2G7 ST6GALNAC6 NAV1 AHCYL2 MSRB2 FASN SLC45A4 AK7 HTR3D CCDC68 RPS27A DTNBP1 PHOX2A ATP5MC1 MYO1C ACTR3 CALU CSTPP1 ADAMTS16 IFT52 RAB37 EVL TMEM163 PPP1R9A PDZRN3 DGKH FZD9 PLXNA2 STK38 VSTM2A CBLB ADGRA1 KCTD8 VPS53 SUN1 LOC728392 SOX4 ATP1A2 TUBB4A FBXL7 BNC1 SLC13A3 FIGNL2 ATP2B2 GLI3 LPCAT1 TPD52L1 RASGEF1A USP25 PTER ARFGEF1 BMERB1 CDH23 APBA2 SSUH2 OLFM3 EML1 FAM20C TMEM240 GPRIN1 TOP3B ANK3 ADAMTS14 EPB41L3 PSG8 APOBEC3A_B SPARC NEURL1B SLIT3 FGD5 KRT78 TNKS CLDN3 ARFGEF2 MYL10 COTL1 GSE1 FSIP1 ARHGAP28 FUT9 AEBP2 SKAP1 SLC16A5 KCNS3 CCDC80 ARHGAP24 CPA4 UACA NFKB2 KCP FSTL4 CYP24A1 NHSL2 ZMYND8 FMOD TEX19 PSPN ESR1 SCN3A CLCA4 GHRHR GSDMD SOX1 UNC93A ST3GAL1 BCAS1 LIAT1 DCBLD2 STT3B ST8SIA3 KCNT2 SCN3B MCM8 EFNB3 FLNB HIF3A CDC42EP4 NUP214 TSPAN18 AGPAT4 FAM167B ACOT12 PDE6B HIVEP3 ITM2C LONRF2 PIK3CG GSS NPTX1 KCNJ4 CCL22 SYT14 SGSM2 RELN RDX DUSP2 FA2H ARC NPY5R TGM7 GJA3 CNTN4 CRHR1 LRRFIP1 PYGO1 CTIF EXT1 CST5 ZCCHC2 SPAG17 HABP2 IRX1 CCNF AXL VWA2 WFDC2 NAV3 FMN2 ACRBP CFAP73 MDFIC CDKN2AIP BIRC3 GALNT6 UNC13D GLRB SLC17A9 TRABD2B TNFRSF10B ATIC PRKG1 NOP53 CALM2 HP1BP3 LRRK2 FXYD4 CACNA2D3 PPP2R2B MAFK TNFRSF13B SLC2A2 SHISAL1 PAX8 ARL4A WNT9B TNRC6A SRGAP3 SYTL3 PROKR2 IKZF2 PLCH2 VAPB TUFT1 SNAP91 SFTA2 SFN CD36 CP TRHDE PREX1 SYN3 C1QTNF8 EHMT1 IQUB CPLX2 RAI1 ZNF800 RANBP17 GP5 JAG1 NRGN B3GALT5 EN2 EEPD1 PNPT1 ERO1B SLC2A3 TCF7L1 PITX2 PTPRZ1 PGGHG ANO1 ID2 GPR15LG KCNJ6 RAP1B DLG1 FNDC3A ZNF438 ECHDC1 SKAP2 TRNP1 ARSJ SYNE3 TBC1D5 KLHL40 AKIRIN2 CDK18 RASGEF1C SIM2 PDE4B TSPYL5 PTPRO MAP3K7CL CBX4 ARMC1 C2orf78 LIF DHFR2 AKR1B15 OCIAD2 BCAS3 FBXO3 HEATR6 DHRS9 FICD GUCA1B DAGLB MADCAM1 ANKS1B ZNF608 SPOCK2 NTN4 ITGA11 RBMS3 AKR1B1 THRB C1GALT1C1L LPP STXBP6 LRRN3 TIAM1 RORB PEF1 SNX29 FCRLA MICALL1 BMP7 ENPP1 SORCS2 AGR2 POT1 DUSP5 GBA3 DGKG MGST1 XPNPEP1 TP73 BCAR3 PALD1 HTR1D HS3ST6 ABR CLIC6 INPP4B PTAFR GFAP RAD51AP2 RADIL CHL1 FRY OSBPL6 TRIM67 RYR2 AP2M1 CYS1 CSNK1D PPP1R15B LMBR1 FAM131B TANC2 TSHZ2 PROM1 GRAMD1B CRISPLD2 TSPAN8 ZNF281 RAB29 NR1H4 SPATS2L GSG1 KLHL29 ELSPBP1 FBLN7 BAALC ELFN2 MYO1B AKR1B10 MAD1L1 INTS3 UTRN PPM1B PTPRE CHD7 CCDC88B STMN1 GABRR2 AGBL4 KRT19 NR2C2AP DOK5 GLDC GREM1 CNPY1 ADAMTS3 GDA GJA1 SYTL2 CDH22 COL6A1 PLAUR LRRTM3 BCL9 CNGA3 KCNG4 FGGY CAMTA1 BTN3A2 SLC35F3 CAMKK2 LRIG3 GBX2 CCR3 URAD VANGL2 ESX1 COL12A1 TPM1 ZNF33B IRX4 XKR5 TBC1D31 COL9A1 CAMK2A RERE PLAT ENPP5 VSTM2L CDKN1A AARD PLOD2 DRC1 SYT8 ADGRG2 PIK3R6 PKP3 SUCLG2 ADARB2 DPP6 ICE1 RNF222 PTPRM SLC16A11 BARHL1 DAB2IP DRC11 FMNL1 RAB6D SNTG1 KCNQ3 SYT2 FCN1 ERLIN2 CASR LRRN4 COL6A5 MRPS33 ODC1 IKBKG THSD4 FRMD5 CACNA2D2 PRKCH CLEC3B TCIM CABCOCO1 SLF2 RASA4B SOSTDC1 PCK1 GTPBP4 CDK5R2 EGLN3 PLCE1 C1orf115 IL31RA JADE2 CRHR2 TTC1 SCG2 CCIN ADAMTSL3 PPP2R5A MKLN1 ATP2C2 ALDH1B1 SACK1A TBX18 ACP6 SHANK2 FIGN SERPINE1 FFAR4 SEZ6L2 VARS2 RNF24 SERP2 ABCC3 COL13A1 SUB1 RAB19 P2RX1 ADGRF1 FOXP4 FAM135B DKK3 CACNA1C ITGB1 PHLDB2 ZNF705B GRIP2 UBASH3B KIF1A GRIK4 CST7 PMP22 DMWD NNMT TRERF1 XTBD1 TNFRSF6B PMEPA1 PROSER2 CADM1 ELAPOR1 KRT8 GNA14 PACSIN3 PSMG4 UGT3A1 ZDHHC7 DEFB103A ADAMTS2 LPAR1 ABLIM3 FBN2 SHH CITED2 ACTB HSPB8 ACKR5 PLEKHG4 SPNS2 CERKL HSPA4 PRNP ACTBL2 GCK MET WIPI2 CELF4 SORCS1 THSD1 RBM20 SENP5 RBM24 NKX2-2 POGLUT3 COG2 BEX1 STX16 LRIG1 EEF1E1 RNF180 RILP FLNC SH3TC2 SRCIN1 ABCB1 INSIG1 GALNT9 CYP3A5 ZFP62 BGN MGAT5B KRT86 ANKRD34B FGF4 XAGE2 SH3RF1 TBC1D1 MOB2 SYT6 B3GNT5 FER1L5 KCNK9 TMC3 SH2B2 RIMBP2 SLC2A9 SPP2 KRT20 FZD5 IGSF21 BAGE3 EPB41 DISP1 TENT4A MAP1LC3B2 PRKCI TTLL2 PPARG NDST1 ODAPH ARVCF PTCHD4 TMCO5A CCR4 SPIDR SLC10A1 MICU2 LRRC15 TNNT2 CORO2B KSR1 CNR1 BCL6 ETV1 RAB3IL1 CNTN6 GYPA EBNA1BP2 NATD1 DNAH9 BLOC1S2 SLC29A3 MUC4 TRIM2 OPN5 NXPH1 PTH1R PCDHA11 EPHB4 PLXNA4 ZFAND5 HRH1 EZH2 SULT1A1 TMC7 KCNMA1 BHLHE41 NEFM BCL7A PCDH20 GCSH WNT2 PHF14 RASSF2 ATF7IP PCID2 UXS1 CYP1B1 KCNAB1 RPS6KA1 DOK7 CEP295 CDC42EP3 NOS1 KIF12 MROH1 SBNO2 WDR11 EBF4 GIP MASP1 SLC6A20 DNER KCNH7 FGF3 TGM2 POR AASS SDSL GTF3C4 ATP11A SLC34A2 UNC5D KCNH2 TSPAN2 SRL HMGA2 CCL28 CHRM3 ANO4 ATXN7L1 DNAH7 PLB1 NPLOC4 RYR3 EREG CHN1 NCS1 TNNI3 PRUNE1 NR0B1 CDK6 IL34 CCDC59 PIK3AP1 MRPS22 CNBP TGM3 SNCG ZCCHC8 KALRN SLCO5A1 USP4 KCNK1 GDF7 CMTM7 B3GALT1 ZCCHC14 TRPC3 PCED1B CACNA2D1 ZSWIM6 NAP1L1 KLRG2 ZNF366 SLC45A2 SDK2 TMEM181 HLA-DOB LOXL2 TVP23C ADCY2 SULT1C4 LHFPL4 KCNA2 FAM86B1 PAX7 FGF1 ANK2 LMNTD1 ITSN2 PPFIA1 TLE1 NKX2-6 PCDHA4 RPEL1 LECT2 CAV2 SEMA3B TMEM243 GUCY1A2 KCNIP3 KNDC1 SHISA9 GIMD1 PSMD14 GNE ITPRID1 KCNS1 EIF5AL1 CYRIA GNG11 HPCAL1 ANGPTL2 MYH14 GPR45 PTP4A3 FOXN1 FOXA2 NCKAP5 ULK1 DCLK1 DNAI2 SLC7A5 FNDC1 GPR158 EPHB2 KLF13 SLC7A14 USP26 TMEM40 MMP16 GSK3B CDC6 WNT4 MNT CACNA1H MYCN TRMT9B HSPA12A ASIP GRM7 SMOC2 PTPRH EPHA2 HSPA9 AHR NID1 RNF216 PIGC SLC22A11 TEKT2 EPB41L2 TMEM132D SLC5A8 PDZD2 UGP2 DPP4 ADAMTSL4 C1QL2 SOX2 ATP10A C1orf21 MOXD1 EFR3A IL21 TENM4 LMO1 FRAS1 IL12A MICALL2 ENTREP2 KIAA1755 ALKBH3 HAVCR1 KRT7 ALDH3B1 CITED4 CST3 AGTR1 RASGRF1 BMP6 INPP5A MEGF6 SOCS2 DNAH14 TIAM2 GFPT2 TRAM2 ENPP7 PEX26 TMEM184B TIPARP ACOT7 CENPF CELF2 FAM47B GPC1 SGCD AQP1 MTMR10 C8orf34 IFNGR1 EEF1A2 F2RL3 DSP SLC38A11 RAP1A RASL11B LTBP1 TENT5D PLEC HDDC2 AAK1 DDX11 MEF2A GREB1L CLSTN1 NEK6 SNX16 DCAF4L2 PAX3 JAZF1 GLT1D1 MITF CREB5 NECTIN1 SARM1 CDH4 LYG1 SLC44A4 PROK1 ARNT MTMR7 PCP4 SMIM32 IL6 KRT3 SLC7A4 PIGS ARHGAP44 SIRPA UPK1B NAPEPLD DAOA DAB1 MACROD2 PADI1 CXCR4 HDAC5 ARID5B PUM2 TBCD CXCL1 CRYL1 DCAF12L1 ANKRD10 LY6E GPATCH8 CCDC9B BPIFB1 CACNG6 LMO2 NOX4 MMP2 PLEK2 FZD8 ADGRL1 SRPK2 FAM9A FGF5 ORAI3 ESRRG RALB KLF2 CARHSP1 COL25A1 KCNV1 NDEL1 CLIP3 ITGB6 CARTPT BCR FGFR1 SLC6A1 PPP2R2C TBX15 NKAIN3 SPATA12 AKAP12 BRDT LSM14A ANKRD62 TRIB1 TRIM24 CTSE PYGL ALK CRTAC1 FGFBP2 LYNX1 GPAT4 NGEF SOD2 SLC4A7 TOGARAM2 LDLRAD3 DOP1B DNAAF4 STAU1 SLC26A2 SLC25A3 FAM131C MGAT4A WDR81 DUSP22 EHD2 PDCL3 MARCHF10 ARL5A CDC14C BCL2L14 SCGB1A1 PFDN1 TSLIG3A FBLN2 RHEX APP CAPN3 MESP2 HEG1 PF4V1 RIN2 TCAF1 ARHGAP23 RB1CC1 COL5A1 STON2 BTLA TEKT3 SLC8A1 MPRIP PDE1C TAFA1 WDR26 DENND2A UNC5A ANKRD2 TBCA SNRPF NR4A1 RPS14 SFR1 KDM8 PTPRR LRRC38 EMP1 APEH ABLIM2 PTP4A1 FYN MTAP MYOZ2 PERM1 MT1E CD2AP LRRN2 BICC1 PSORS1C2 IGSF9B F2RL1 PLEKHH1 PPP1R1A GPM6B MICA SBK3 LHFPL2 ACE TNIK LDLRAD4 LRRC4B GFOD1 TLCD4 FMNL3 SNTG2 GAL FAHD2A ASAP2 ZMIZ2 DCN VAX2 MGA PAQR9 CNNM1 CXCL6 SLC28A1 TDRD5 SCUBE2 ZNF488 PPL GPC4 ARFGAP1 STARD13 MYO10 TNC BIVM COL22A1 UTF1 SLC24A3 CCDC112 TRPM3 CXCL8 MTHFD2L CD83 BICD1 DNAH5 EDIL3 CARMIL1 LRATD1 CD5 RASAL2 SULT2B1 GPD1L ECE1 COL6A2 TCFL5 TFAP2B CRISPLD1 KCNMB2 SEMA4D PTK2 ETS2 APLNR CXADR TEKT4 HNF4A PITX1 RAP1GAP OCM CD101 ZBTB20 MAF HDAC4 DOCK2 SPO11 CNTN5 KATNIP HMGCL ACSM2A SEL1L3 ZNF628 DTNB EPCIP BOK ELMO1 NPS NOL4 BACE2 CYRIB PNMA8B NGF LPGAT1 CCN4 SBSPON PLA2G4E KIF7 CRB1 C1QTNF1 GABRA2 RAMP3 KCNH8 RIN3 MYH13 ASAP1 TCEA3 CAMK2G KLHDC4 AKAP5 KPNA3 TMTC2 CHD9 PLCXD3 MUC5B POLQ TMEM132C S100A12 COL1A1 CSNK1E GYG2 DEGS2 ANK1 TPK1 CLN8 MSANTD4 TMCC1 KRTAP2-3 TIMCC MYEOV QTGAL KRT16 ANKRD52 PDLIM7 PFKP C19orf33 CYTH3 PIMREG ITGA2B ZNF689 ZNF705A ASPHD2 TJP1 ZNF462 TBL2 DNAJC1 SDC1 IGFBP5 COLEC11 GPR139 CABLES1 KSR2 YWHAQ FHAD1 JCAD LAMC2 MCTP1 RBM11 UBR4 SH3GL3 PRTFDC1 UBE2Q2 YPEL5 GP2 DDX43 CPNE4 NAA60 CARD14 TIFAB VSTM4 FAT1 ADCY7 RETREG3 PRAME EMC10 MRC2 TRIM43B RIPOR2 SPMAP2 LRATD2 ZBTB7B DEFA5 B3GNT3 FAM43B SYT10 TMEM150B PRICKLE2 INSM1 NABP1 RMI2 NEK2 FNDC4 FIBCD1 DCD SEPHS1 ZNF273 NAV2 THY1 TG SFI1 JPH3 PKNOX2 SGIP1 ERCC6L2 DSG2 C8orf58 FANK1 PGM3 SYNJ2 VTCN1 KRT17 UBE2E1 GALP MICAL2 PLCH1 SLC22A4 CACUL1 NTPCR APOE SLC17A5 FITM1 PRELP ARMC9 PCBP3 RASA1 SMIM21 OR7A5 MEDAG SPATA13 A1CF GALNT13 SERPING1 NOTCH2 TMPRSS6 IFNGR2 MEIOC FGF19 EMP2 CLDN1 SLITRK2 DST NRN1L PTK7 ATP11B WDR13 LEP KCNA5 GOLGA4 PTPN1 SCN8A ARAP3 KCNA3 LRRC17 PLS1 ENTPD4 RFPL4A NRXN1 ADAMTS18 MFAP4 ENO3 CACNA1E ZNF648 GRHL3 PTGFRN GGA1 TRUB1 FAM47C MAX ANAPC4 CAMK1G PXDN MT1M VWA1 NOS1AP PACS1 EXTL3 SLC17A4 CLSTN2 NCOR1 LRTM1 SUCO DACT2 BOC FSHR KCTD3 ADAP1 FABP9 BDKRB1 NRP1 SIKE1 KIF26B NMT1 GRAPL TOPBP1 AZIN1 KDM4B CALML3 PHACTR2 ADAM33 ARNT2 CHRNA9 CEP85L EHBP1 ANO10 LNP1 HOXA2 MRPL33 CD53 NPC1L1 TSPAN15 LAPTM4A ARHGAP12 KIF21A PLPP2 FZD1 PPP2R5C CAVIN2 CLIP2 PAX2 P2RX7 FHL2 RNF20 CACNA1D LIPH ZNF705G PPFIA2 TNS4 NOX3 TMEM239 EYA3 FOXE1 PIK3C3 SCNN1A ARX DSN1 TSPAN32 DIP2C IRX6 CRACR2A MUC2 FBRSL1 TRPM6 CD99L2 WSCD1 GREB1 MEOX1 TSC22D2 CCDC83 ZPLD1 GPR20 SMTN VGLL2 SERPINE2 KCNN2 NMNAT3 ZBTB8A CACNA1A TACC2 LMF1 BBS10 ENPP2 TRAPPC3L OLIG3 KCNE1 XYLT2 WNT5B FAM110C PATL1 ARPP21 CIDEC NSMCE1 SYCE1L HIBADH NEFL SLC7A2 ITGB2 GPRIN2 ELMOD1 WFDC1 INTU POMP GPR176 PPP2CA PRMT8 HYAL1 NEGR1 EMC1 RUSC2 ALDH8A1 SHANK1 ANO6 ATAD3B GPRC5C ALDH1A3 LETM1 FILIP1L PLCB4 CRABP2 ESYT3 ERBIN TRIM29 MEIOB SLC22A13 IL16 TMC5 SPON1 KY BCAN DEFB1 NPAS2 PORCN TLK1 CTTNBP2NL GRIP1 ZNF703 PLPPR5 DUSP1 MFSD2A COL4A6 RAB27B CTLA4 SFXN5 GPR6 TAFA5 RGS7 IFFO2 PAGE5 PCDHA2 SLC25A48 MYH7 CEMIP2 RAB4A KRT15 DOCK5 ANKRD55 HS6ST1 ZBED2 APELA SDK1 LEPR ZNF212 ANKRD33B PDE4D SIM1 GJB3 XPO4 DTX1 NEMP2 LOXL1 POSTN ZNF474 RIMS2 CTNNB1 TNS1 OLFML2B PTPRD IQCF5 NID2 AJAP1 OCLN MPV17L BRD9 CTSV RGS3 SUPT6H CACNG4 DDAH1 MUC17 ATP5PF PGPEP1L ID1 SMAD2 GARIN2 RMDN2 L3MBTL1 DMD DNAJB2 PABPC1 DSE VGLL4 NAP1L4 KHDRBS2 MISP SLC9A8 QTMAN ABCA4 ARHGEF4 MC4R BMP4 TSLP CLDN24 IL6R RGS6 CCND2 PFDN5 FSCN1 EPHA6 NR3C1 HUS1 VAC14 SPSB1 STOX2 CEP63 RP1 STMND1 ATP1B1 RGS9 MAGEA4 MNX1 PITPNM3 USP44 NANS LARP1 PRDM7 NPY4R SLC24A4 DLGAP1 FZD2 PLD5 DLG5 KCNB1 MLXIPL HUNK ABTB3 RYBP MYL9 PSD2 FAM107A SHFL PLEKHA1 ACHE ATP6V1F CST2 TRAF4 SMPD1 CUBN NT5DC3 DHCR24 SLCO6A1 MRPL45 TNFRSF10D WNT11 CCNY TMEM130 HDAC7 NCOR2 WNK2 TBKBP1 LAMC1 IFRD1 RANBP6 ADRA2C SPMIP5 CDV3 TP53TG5 WHRN GPRC5B PCDHA12 IL17RD IYD ACP5 MAS1 SLC22A3 ASIC3 FOXC1 TRPV3 CALCRL MCAM
Column: 41467_2023_44159_MOESM4_ESM.xlsx-Supplementary_Data_17-Unnamed_12
Caption: conducted transcriptomic sequencing (RNA sequencing; RNA-seq) of 287 Japanese RCC cases, including 258 ccRCC, **1**  Supplementary Data 1–25

Genes (2036): ATP5MC1 QPRT PRXL2C NUDT16L1 FOXK2 NEDD9 SKOR1 MAOB MEIKIN TMEM200A KCNJ15 PTCH1 KRT8 TINAG FAM135B DTNA TMEM18 NFIB LTAP1 CHRNA4 HEXB CHST11 NEU1 MACROD2 FSIP2 FBXO27 SLC6A18 TRIM38 CP CELSR1 ENPP3 TUB GOLPH3 CDH2 CPEB4 MEAK7 TMEM252 RFX1 RNASE8 NOL4 TRIM26 CCN1 ZNF532 NOL11 L3MBTL1 IDNK WFIKKN1 LRIG3 ADCY5 DPT PEBP4 FSCN2 EEIG1 SLC1A4 PNMA2 SOX2 CDH16 GLYAT PKDREJ CYFIP2 GALNT11 ABCA2 MYO7B TMEM72 FIMP1 HMCN1 TRPM3 ITGB6 FABP3 PTBP1 NRF1 AHNAK2 HNRNPUL1 CNN3 CNDP1 CUEDC1 VPS37D MBD2 HR NUAK1 TPM1 PDE4D TENT4B ANKRD33 HNF4G POU3F3 SLC2A2 NEDD4 EPB41L1 ARL16 DNAJC5B SELENON JAK1 PPFIBP2 CLEC18C ESRP2 SOX17 NEBL CTTNBP2 ODF2 AQP7 ZFP64 FUT6 ALDH3A1 PIK3CB ANKHD1-EIF4EBP3 TMEM106B LBP KL RIPOR1 TUBB4A RAB40C SLC25A26 ZNF860 ASB17 STUM OSBP PRKAG2 DUSP6 ADGRE1 BANK1 PDE7B CUBN TRAP1 MISP DENND1A SLC25A48 CALD1 CFTR CLRN3 GSN ACOX1 CKB WWP2 LRBA STOML3 CLEC16A SYN3 RASGRP1 UNC13C SYNPO SCGB1D2 ERCC4 TRIM55 ANKRD31 NFE2L1 PTPN3 PIGR ANKRD33B AGMO KMT5C TMEM119 PCSK6 RBCK1 CDH6 ATXN7L1 MET KSR1 TMEM125 FOXP1 USO1 REEP1 MTMR10 B3GALNT2 KCP SLC22A11 LIMS1 PCDH17 MMP15 BHLHA15 CEP70 KRT83 DGKB RBM33 C14orf180 PCSK1N SNX29 MSRA SMPD1 LAPTM4A CTCFL RDH5 ABCD3 SOX13 TCF12 SLC6A7 ZNF257 DSCAML1 MT1HL1 ICAM3 CFAP90 LIF PPP1R3G B4GALT6 NRG3 NR1D2 MLF2 PCDHB1 SLFN12 THY1 CYP3A43 CHDH CLN8 KIAA1671 WAS FGF14 SCN8A GPC1 SEMA4B ENPP6 KCNS2 UGT1A8 CLDN10 TLN2 BMAL1 F2RL1 CCDC102B HSPA1A SLC22A4 ABCB4 PRMT1 ARID5B PDE1A MROH7 FAM107B PAAF1 HSF4 UBE2I AMZ1 ADRA2C STAT4 CYP2C18 MAPK13 TMEM38B EDN2 GTF2F1 CNOT11 SGPP1 SPATA12 NDUFB4 SLC5A9 KCNIP4 MYEOV RIC8B UGT1A5 ADORA2A AMN ENTREP2 PPP1R13B TMCO5A SOX9 GATM TRMT9B PGRMC2 PLXNB2 TREH AZGP1 CDC42BPB SMC5 TRPM8 SHMT1 RTN4IP1 ARL17A ZNF302 GPT WDR31 KHSRP ZEB2 PDGFB LARP1 MTMR14 LPL SLFNL1 TBC1D31 LRIG2 MYO5B ARPP21 MOGAT1 TMEM141 CRK CARHSP1 FOXP4 ALKAL2 NRP1 ETNK2 KCTD16 GIPC1 NMD3 YWHAE RAPGEF1 GJA8 SPTBN1 MAP4K4 EFNA5 MRPS23 ATP13A4 PHLDB2 INHBE FREM1 BMP2 VTI1B NCK2 MAPK8IP1 AKR1A1 GPRC5C RFPL3 AJUBA VDAC1 RPH3AL RIPK4 NLK REG3G ALDOB LY6G5C PDE7A CTSE ARC PSMC1 CCDC68 TNFRSF10D PLCH2 GFOD2 SPATA13 EEF1A1 PTGIS STARD4 ZBTB10 ECT2L FASN OTOS GLRX THAP12 CORO1C EDAR RAPGEF6 OTUD7B LFNG CCL2 IFRD1 C4orf51 PAK1 EGLN3 POU3F1 DYNC2LI1 ITGB4 DMRT2 RPL8 DMRTA1 EDEM3 ANKRD40CL SPHK1 PTPRN2 RAB4A CRCP MSRB2 HMGN4 DUSP9 RNF220 BIN1 DENND3 SPRY4 COX19 SHH AGXT ACOT1 UBE2U HSD17B13 NPTX2 SINHCAF ANK1 ACKR3 PRRC2B C6orf132 SH2B2 TINCR KCTD3 STX3 ZNF414 LDHB LMTK2 SCARA5 CFB C1QL4 FOXQ1 AHCY MLXIP TKT GADD45A FAM169A SHANK2 RALGDS TSPAN8 TLE1 GGT1 SCOC PPP6R3 SLC25A51 SMARCD1 TNFRSF25 EPS8 KCNK3 DCHS2 CLDN3 TNKS SKIDA1 DSG2 CEP131 SLC5A10 NUMB NCOR2 CCDC196 ZFAT MYO7A SDK2 FANCE ATOH8 CXXC1 SLC4A4 NXNL2 TGFA DAO FTCD ZCCHC14 BMP4 ZNF135 COBL RARRES2 KLF10 ATF3 PRR35 N4BP3 SPAG9 HAO2 VAMP5 LRCH4 RAB29 SPIRE1 RRAS2 TLDC2 ACOXL TNFRSF14 FGFR4 YBX3 TPRG1 STARD13 WIPF1 KIAA1755 LRP3 BCAS1 MPZL1 PLEKHH1 PARD6B CTIF EQTN ZNF714 S100A16 MME EIF2AK3 KLF9 CLIP2 ZNF677 AKR1C3 MEGF9 SCEL MLXIPL FAM3D HOXB3 SLC13A2 COL19A1 SLC22A7 PRDM9 RAB3IL1 ARHGAP42 ARHGAP10 GATA2 FOS ZNF587B WDR5 FGD2 SH3TC1 CIDEB PLXNB1 PI4K2A VIL1 LGALS1 NHERF4 GP5 OSBPL11 TNFAIP8 BRD1 PIM1 KRT18 DNAJB2 SEL1L2 GALNT9 DIP2C AUTS2 OPLAH COTL1 UTS2B DEFB108B SMAD7 SLC13A1 SLC17A1 SMLR1 PRLH HHIP AICDA HACL2 ARSG STK32A MTHFR SERPINA1 SLC16A4 GPX8 SLC4A7 AHCYL2 CMIP SLC5A1 PIP4K2A PPARA PLCB1 CASK FUCA2 DNAH5 ATP2A2 TXNL4A HHAT HOXA3 GPD1 GTF3C6 ARHGEF7 NR2F2 EGFR METTL16 DUSP23 FSTL4 CACNA1D UGT2B10 ZNF770 SDK1 IQSEC3 SLC28A1 CAMKK1 PRKCA FRMD4B MTRES1 SUGCT RCAN2 ZNF579 AJAP1 NHSL3 SOX7 PRPSAP2 ILRUN OR9Q2 C19orf53 NLGN1 ACACA PRSS8 PFKP SLC25A37 MADD THBS1 COL21A1 TCEA3 SAXO4 SAMD11 FASTKD5 ZNF676 COPS8 ZBP1 TXN SH3KBP1 FAM124A ACSS1 ALDH1B1 PPARGC1B SSH2 RGS3 SPACA9 ERRFI1 CES4A SLC8A1 PLEKHA6 MYLK DPY19L2 CD2AP ZBTB7C CGREF1 METTL24 ZNF484 SENP5 UNC5D SFTPD OSGIN2 LGALSL EYA2 KCNJ1 SESN3 DYSF OR1M1 SSBP2 KIAA0232 LDLRAD4 ADGRB2 PLCB4 CYP3A4 DTWD2 PTTG1IP PADI1 QTMAN NRCAM EIF4G3 EGR3 RCOR2 NPAS2 ARFGAP3 TNFSF12-TNFSF13 TPST1 INIP HES1 TRPV4 ERBB3 RUVBL1 ADCY2 ANG KRT78 NGEF AAK1 IL1R1 ACTB SUPT7L LENG8 COMT EGFL7 FOXR2 ARSL ANKRD2 SIGIRR CC2D2A RORA GABRA5 PIP4P1 IVD GIPC2 PPP1R3C ANK3 PCK1 MICA BNIP3 POLM PAX8 TNFSF10 PPFIBP1 SP2 RFC1 SLC19A1 TGIF1 FBXL16 GEM PASK KCTD15 LAMA1 ABL1 PON2 BCR EMX1 ZNF354A NECAB1 SLC5A12 KDM8 CSDC2 KRTAP29-1 ZBTB38 MCF2L ANXA1 RGPD6 CACUL1 RXRA SMIM18 AQP4 DHX15 DAPL1 PRPF18 CYP2C9 MYL10 MAPKAP1 DPYS NPPB GLI4 SARS2 SUN1 LEAP2 PTPRM ENPEP SMAD3 CDHR5 SLC22A8 RIPOR2 MAP3K2 GATAD2A PRR20D JDP2 C1S SCGB2A1 VCAM1 SLC39A5 POLR2J2 KCNIP2 H3-5 SOWAHA ADAMTS9 NEU4 SLC51A PGAP4 SNED1 NFATC1 C16orf96 SOX5 TOMM5 TMEM106C EFNA1 GLDC MTCL3 MTSS1 TTC28 HOXD4 MAX CYP4F12 GABRB3 TOR2A ZNF418 NXPH3 TLR3 BRF1 AGTR1 PALM3 S100A14 KCNMA1 DDC GALNT14 TBC1D8 SEMA6B KLF7 ARF1 COL1A2 SYNJ1 PLA2G6 MKRN1 DHFR RHEX RASGEF1A SPATA18 PRMT8 CYB5R3 RGL4 TMEM26 AKAP7 COG3 MAP3K5 STIP1 LPP ARHGAP32 LIPT2 HGF PDE9A CALCR PLEKHA7 CWH43 ITSN1 HOXD1 ETV6 ERCC2 PPL TMEM176B MYCN KANK1 EXOC3L4 GNAL C5orf15 PNPLA1 DHRS3 TOMM40 AGXT2 ANAPC2 TBC1D22B TTC7A SSTR1 JADE2 CPM ZNF726 PSD2 ACSM5 FABP6 PCSK2 C12orf43 PRKG2 XPNPEP1 TAF4 AOX1 DHCR24 ALYREF TNS3 NOSTRIN PLD1 SPATA31A3 NBAS UNC5CL ATP2B2 ZNF256 ZIK1 PIK3R2 ALPL AKAP8 MATCAP2 AGT KIAA1549 DICER1 TP53BP2 DESI2 PAG1 SULT1C4 CACNA1A RREB1 ANKRD62 MED9 VAV3 CLIC4 MVP ARHGEF16 PRUNE2 ARHGAP29 FAAP20 CRYBB3 PIK3R1 ELMO3 CFAP144 ACTG1 CSNK2A1 DZIP1 PLEKHG6 TMEM94 ZNF773 KLF12 KLF15 NKX2-2 TTBK1 TMC1 RAB11B TRIM2 ITPR2 DHRS4 PPP3CC IYD HIF3A DIO2 TTLL6 CHRFAM7A RNF7 ARHGEF10 TBC1D14 RGS9 COG7 CARMIL3 SERP2 SYNE1 SMIM20 IGF1R SPATA31C2 TMPRSS4 AP2A2 HEY2 C6 OTUD3 PPP1R10 CTPS1 SPATA31C1 GPX3 EEPD1 IGFBP4 NRG1 TSLIG3A RBM47 CYP4A22 CROCC SEMA4D ST6GALNAC2 SLC25A30 ARHGAP33 SEZ6 TLE2 ZNF132 HSD11B1L SLC45A4 SLCO4C1 ZNF549 ZNF835 SLC25A4 PTK7 ST14 SOX1 SGPL1 R3HDM2 GULP1 OR8B8 SLC16A9 CCDC88C SPATC1 FABP7 GTF2IRD1 AKAP5 UBE2D2 SYS1 TLE6 ATP11A IGFBP3 C1QTNF3 PRMT7 PACS2 SPATA24 ACVR1 RASD2 TMEM45A TRAPPC9 PLIN2 PTH1R AQP1 JUP HOOK1 USP31 C4B_2 HMGB1 NEFL SKIL AMH DOLPP1 TMCO4 SLC35E4 RBP5 ZNF208 SERPINF2 PLEKHG1 MKI67 SPNS2 TTC39B ASS1 SIVA1 SLC3A1 KRT81 ZNF608 SLC39A11 EPM2AIP1 UBR4 IL36R P3H2 GAMT TTC39A SYNDIG1 XPO1 STXBP6 CPB2 PPP1R26 ZNF430 FBXW4 LEFTY1 HILPDA SLC45A1 SYT14 BICDL1 ADAM28 TRIM63 LRRC24 ELFN1 EGF EVPLL ECE1 CCDC146 ZNF77 ZNF433 MAP3K14 ASIC2 CHADL TIMP3 CENPN CACNA1G KIAA0930 KCNIP3 LRRN2 GSDME IRF2 MARCHF8 SRSF12 GNA13 LMX1A ARAP1 FTH1 IRX3 TNC CCL28 INTS3 AGK GLYATL1 SLC35F5 GCM1 PHYHIPL PLPPR1 ARHGEF28 DEFB131A WASF2 SAMD5 PIP5K1B PPARGC1A PACSIN3 FZD8 RAB40B FOXP2 DNMT3A RDX KBTBD11 PHPT1 CHD7 KIF12 MRPS6 RNF186 SCMH1 SUFU SLC25A33 TTC29 NLRX1 SEMA4A FCAMR SACK1D TSEN2 ZSCAN18 SLC20A2 FGFR3 IRX5 C11orf86 CABLES1 SLC35B4 KCNF1 PPP2R1B XPR1 AVPR1B NCAM1 MXD4 AFF3 BEST3 TRIP6 SERTAD2 ACADL TGFBR2 AKIRIN2 PACSIN2 ZNF730 EIF5 CEP126 PAX2 PDSS1 ABCC8 PMEPA1 PLXDC2 ASAP2 SH3D19 KIF16B SLC25A42 MELK FAM184A KCNQ2 B4GALNT4 DIP2A TMEM181 DISP1 WSCD1 HERC2 SLC35B1 COL16A1 AACS RIPPLY1 LRP5 RAB3GAP2 SORCS2 RNF19B SORBS1 COL14A1 KANSL1 UVSSA FRAS1 CXADR SRC TTYH3 PPARD OPCML PDIK1L EDN1 EGFLAM SUPT6H KCNJ16 PRKN MAOA TBC1D22A MYOD1 PRDM14 DYNLRB2 HS6ST1 SMIM30 PROC ABO ZNF471 TMT1A DNAH3 PLXNA2 NEK2 PRSS48 SNAP25 CDKAL1 DPF3 SAYSD1 GALNT5 PDZK1 BOD1 NEDD4L KDM4B CD81 MUC4 LIPG NEUROG3 KCNK9 SEC16A RASSF10 LTBP1 CCN3 GPR37L1 SLC34A1 SHC2 IL17RD CNNM2 SEC16B RAB11FIP5 KIF2B FAM89A ZNRF2 ERLN RBPMS2 MICAL3 DNAJC6 FHL2 SNX9 VHLL MRPL52 TSFM LARGE1 FERMT1 RAB11FIP3 RETREG1 QNG1 MGAT5 TNFRSF17 EML1 ESPNL MED18 RNF223 ARL11 RTP4 SLC47A2 FBRSL1 OSR1 SLC22A6 MPRIP SYN2 SEMA5B RAMP2 DIAPH1 GTF2IRD2B CDC73 ZNF511 SAMD3 MRTFB NFIC COL23A1 EIF3E FMN1 FRMD5 MDH1 SLC22A12 BCL11B MYO10 NAT8 INSL3 RPL17 RASAL1 AOPEP SLC6A13 IFITM3 PANK4 FAM20C SLC24A5 TAS2R60 RAP1GAP EFHD1 DENND1C RFPL4A GOLGA7 FBXO47 PGPEP1 GSE1 PLLP SORBS2 IFT140 TBC1D10B STEAP2 HIVEP1 B3GNT2 RUSC1 LRIG1 DAB2 ABR TMOD3 MIOX EPCAM IFFO2 DSN1 MYO1B CPSF6 KIRREL1 SUPT4H1 WBP1L RIPOR3 MXI1 PPP1R3B ATP2A3 MYH10 GOLGA5 FLACC1 HPCAL1 PER1 SLC25A44 SLC23A1 PSMD1 NOS2 HAVCR1 AHNAK GET4 GBA3 AOAH HNF1B SIX2 SUSD3 KIFC3 ASB18 AGAP1 BAX SFN CCDC8 MICU1 LPGAT1 PCMTD2 ZNF185 TNIP1 MRLN RIMKLA ZNF385B TMEM200B BNC2 POU3F2 FUT5 UGT2A3 SEMA3D CRIP2 PKHD1 STK32C AGPAT3 SMTNL2 FRMD4A GAL3ST1 SMIM26 IFT88 PTPN1 ELMO1 ANGPTL2 CABP2 ABCC3 BCAR1 WDR90 SEMA3B BCL10 ADAMTS3 AGO2 CAVIN3 UBE2Q1 EVL NEIL3 PRRC1 KAZN ENOX1 CYB561A3 SNORC SERPINA6 ABTB3 BCL3 EVA1C SHISA6 CEP68 CDK18 TTC7B FYB2 FAM161B MAPK15 EP400 STC2 FAM149A QRFP ACSL1 ATP6V0D1 APBB1IP MYH9 GLYCTK DEFB131B CSMD1 RNF39 ERGIC1 ADAMTSL1 GET1 PRODH2 ZNF667 ALPK3 SPATS2L GGACT MYOM3 AR LRRC75B ZNG1A FSTL3 TMEM232 NRL ABCC1 ITM2A NOVA1 PLEKHG3 CFAP126 ATE1 SATB2 MPC1 KCNJ3 GYPA CARS1 ZNF133 FBLN2 SEPTIN9 SLC10A2 PDLIM3 DNM2 SLC7A14 GAL OTOG GLB1L CYS1 DCAF15 GOLT1A TFEC KDM6B MAPK8 GRAMD2B ZNF727 MEF2D GPR132 PEX26 FAM171A1 PSMC3 ITM2B SELPLG ACTR3 MAFK LAMTOR1 DNAAF5 CCDC89 LAPTM5 CAPZA2 PITX1 FBP2 SLC2A13 TOB1 ZMIZ1 CABP1 RTKN DPP4 BAHCC1 SLC38A10 CCDC85C SH3RF1 CYP2W1 RHOBTB1 BMP8B GPR153 CREB5 PLAGL1 UXS1 VASH2 PGA3 SLC5A8 LRP2 LPIN2 TCF15 SH3BP2 CIT USP2 KANK3 TSPAN18 GATA4 DYRK2 MYCBP2 CD99 NFATC3 GSAP ZNF462 TMEM171 BMS1 TRPM1 DCLK2 PDZK1IP1 COL27A1 HTR1D TMEM132D OVOL1 DOCK8 SFT2D3 PARD3 CDHR2 TSKU KCNV1 GMFB JAZF1 GSTP1 GTF2I GRAMD4 CHIT1 CLPTM1L ARMH4 PC ZNF320 HOXA7 ALDH4A1 CAVIN1 NCKAP5 CHST9 LRRFIP1 MED15 PTPRE ADAMTS13 RPTOR SLC12A8 SPARC NID1 MLLT6 BARX2 ELOVL5 MDGA2 ZNF148 LMO2 DAAM1 SLC22A5 APOBEC3A_B TENT5C OGFRL1 FANCA PHYKPL SP3 CLEC18B MAL2 SLC16A12 UFL1 SH3BP4 OR6Q1 ATXN10 NFIX SCGN FAM50B FAT1 CARD10 CNTNAP2 PYROXD1 ZNF90 ZNF397 GLS BCL2 PARD3B CDS1 HOXA5 SERPINE2 BAIAP2 CDKN2D HPN POP5 CBLN4 ATP1B1 NAPA DRAM1 VCAN TRIM15 AKT2 CIART THSD4 ZSWIM6 TACC1 TSPAN11 CD9 ILF3 AKAP12 HAS3 MYO15B SEMA5A MAST4 TUSC1 MID1 NR1H4 PRSS16 SPRY2 JAG1 NT5E CAMK2G BBOX1 AGER SH3BP1 CYP3A5 RGS12 SERTAD4 CAVIN2 KLF3 TBL1XR1 WDR75 APOM SOWAHB CD70 MYO3A CCDC30 KLHDC4 P4HB SLC35D4 TIPARP HNRNPC CRYAB NSD1 RHOB TCF7L2 IL22RA1 NDUFC1 ANKRD11 BNC1 AOC1 ANKRD6 EVA1A SPON1 BHLHE40 IARS1 HRH2 UMPS FHOD3 SASH1 HSPA12A NADK LRRC4C ARHGEF35 KATNAL1 SRP9 BICC1 GATB DOK4 EPHA7 NUDT12 SC5D CLDN34 CHSY1 CDON TACC2 GSTM1 KLC1 LMNTD1 ACSM2B LLGL2 FBLN5 ZNF492 SETBP1 HYDIN RNF135 PDK4 ACMSD SERBP1 PICALM FRMPD2 SNX10 PDE10A TMEM37 BEND7 PLCD4 IHH SKI AKR7L CD101 ZNF618 SLC22A24 DNAJB5 ELF3 TICAM1 PDZD2 KRT20 CIZ1 C1orf210 GLIS1 NPR3 ITGAE QRFPR ST7 MTDH LTBP3 PJA1 F10 GRAPL RPGRIP1 MBD4 DNAH6 LAD1 PPP2R3A CCND1 OSBPL10 LIPA FGD5 MIOS GUCY1B1 SLC26A5 PNRC1 WDR72 PLD6 TNS1 SLC7A9 NDST2 KLHL29 SULF2 TBL1X RNF113B PRAP1 RASA4B WWC1 CDH23 ZNF98 PUS1 SUCLG1 SLC12A7 EPHB4 SHD MAP3K9 AK4 MAP3K4 HNF4A CLDN24 SEL1L3 UGT1A9 CNOT2 DTNBP1 TRAF3IP2 IKBKE CIMIP2C ZNF814 EFCAB6 OCIAD2 CAMTA1 GPC6 DAB2IP SLC47A1 CBY3 ID4 SMG1 GINS4 ANKRD55 ANKS4B SMAD6 NRIP1 MAPKAPK2 FZD5 CLINT1 AKR7A3 ABCC2 C19orf33 TCAF2 SPCS3 SYNE3 PCBD1 ZNF454 HSPG2 CASZ1 ANKFN1 CCDC102A SPIDR ALDH1L1 LAMB1 XKR5 CRYZ CSTA SLC30A2 MFHAS1 RNF224 EML4 DOCK1 HOXC13 FTO NKX2-8 LGALS4 CCDC198 LAPTM4B VSTM5 UFM1 RBM14-RBM4 OPRM1 BCO1 KLHDC7A MAP4 DHX8 MYL3 NNMT ABHD11 ZNF577 ATF7 RASEF TRIM9 KALRN POR SPSB3 C12orf75 GNAZ SLC22A10 SDC2 TLE3 TMSB15B PWWP3A SPG7 PKLR HOXA9 ACAP2 ADGRG1 TM6SF2 KRABD3 RHPN2 ERVV-2 ACTN1 KLHL38 TMEM54 HAUS6 TXNDC2 SIRPB1 ENTPD4 GAS6 EDDM3A SLC17A3 USH1C GFOD1 CD40 BBX MTCL1 GUCA2B ENO1 LENG1 PAX1 ITGA6 GRIN3B FBXL4 FRMD3 NUBPL KIAA1217 GATAD2B HLF DDR2 MSC SLC2A9 KIAA1614 ADI1 METTL27 HOXD8 DUXA SEC61G BIVM ERBB2 ZHX2 EHBP1 FOLR1 MAP3K13 FAM156A VRK3 FAM110C PRKCZ SVIL SLC27A2 MCM5 BCAR3 CLXN DIS3 TNK2 AKAP19 ASRGL1 RNF216 ADGRV1 ABI3BP AGRN WDR45 SOD3 POLR3H DZIP1L ATAD2B FRZB SALL1 FLRT1 AHSG LCE2D GRHPR EPHA4 DIXDC1 EXOC4 RORC CLMN SMIM24 PPP1R15B UQCC1 PDGFC CFAP157 ANPEP GOLM1 TNRC6B NDRG1 EPPK1 MAP10 COL4A1 MYZAP OR9Q1 TINAGL1 TMEM184A GDPD4 CPT2 ZNF606 FRMD1 CACNB2 WDR91 SPDL1 ARHGAP27 ETV1 ZNF33B GLIS3 NHS BTG1 DMTN DOK7 NEK6 TRIM66 SLCO2A1 TNFAIP2 HOXC10 MARVELD3 CRYGC SPAG17 CSNK2A3 TEAD1 NRM PTPRR RPS15 MIDN DSEL ESAM ZNF626 OR2AP1 KCNH6 DLG5 SLC2A5 RSBN1L STEAP4 SLC7A8 THBS2 LGALS2 TM4SF5 FIGNL2 DGKD CUL3 GLYR1 LRRK1 COL18A1 SLC22A2 MYT1 UTP4 GPC4 ZNF99 TBX2 ALPI RNF103 TEX30 ZNF32 ARHGEF5 TC2N SLC19A3 PRDM1 KCNMB2 ARHGAP8 COL5A1 CYP4X1 YES1 TM4SF18 NCS1 GADD45G GPR85 ZNF229 ZMAT4 MLPH IL32 RNF183 WSCD2 PLK2 TMEM160 LIME1 FMO1 OMP HOXA4 XTBD1 PHKG1 FLNB PLEKHA1 PLIN4 CYP17A1 FA2H HELZ2 SNTG1 CLDN4 PTPRJ AGPAT2 KCNS3 PSEN2 PAH UPP2 IFI16 NINL UGT2B17 PDIA6 SLC25A31 SMU1 VWA5B1 CACNA1H PPP1R8 CEMIP2 PHLDB1 RBPMS MACC1 CXCL14 ATL2 HES4 KLHL36 BAMBI PAPLN PSORS1C1 ENTPD2 SLC6A19 HELZ EBNA1BP2 CCDC34 GMCL1 DPEP1 FBXO17 ALDH1A1 CHST13 SLC7A7 CERKL CD83 ID2 ZSCAN1 SLFN13 CLU SORL1 ACSM2A MGST3 PRXL2A NPAP1 KIF26B COG2 MRPL33 ZIM2 DPYSL2 HOXD10 DNAJC1 SMOX LCN8 MOGAT3 STON1-GTF2A1L FXYD2 IPCEF1 TRAF2 TRABD2B CSNK1D RASSF6 SSR3 LAMC3 TPCN2 ADRA1B TMEM174 ARHGEF10L F11R PHF12 SLC22A16 JPH2 TMED10 LZTS3 MAPRE2 PRRC2C PPP1R12C DAPK1 STOX2 SLC1A7 CNTN4 CD180 GPX2 ZFP36 E2F6 CCNY AGPAT4 IGSF21 ABLIM1 SLC4A2 EPHB1 CXCR3 FMO4 LGMN NRXN2 OXCT1 SLC28A3 MED4 HAAO ST3GAL5 FOXN1 GPER1 PIM3 CYP4A11 ADD3 SLC35E2B
Column: 41467_2023_44159_MOESM4_ESM.xlsx-Supplementary_Data_17-Unnamed_15
Caption: conducted transcriptomic sequencing (RNA sequencing; RNA-seq) of 287 Japanese RCC cases, including 258 ccRCC, **1**  Supplementary Data 1–25

Paper: PMC10725467 (part 3 of 4)
